Gene lists read by software from the paper's tables and supplementary files (Rummagene). Names were converted to human gene symbols, whatever the organism studied; row order is not kept.

Genes (23): ACAP1, AFF1, ANKRD55, ANKS1A, ANXA6, AP5B1, ARHGAP31, ARID5B, ATG5, ATP6V1G3, ATXN2, BACH2, BANK1, BLK, BLTP3A, C2, C4B, CARMIL1, CCDC116, CCHCR1, CCL22, CCR3, CD226
Column: rmdopen-11-3-s002.pdf-0-Mapped_SLE_GWAS

Genes (26): CD58, CDC37, CDKN1B, CLEC16A, CRHR1, CTLA4, CYP21A2, DDX6, DGKQ, DRAM1, DRD4, DUSP22, EIF4H, ELF1, ETS1, FAM167A, FAP, FCGR2A, FCHSD2, FCRL5, FLI1, FRMD4A, FUT2, GLS, GPR19, GRB2
Column: rmdopen-11-3-s002.pdf-1-CD44-DT

Genes (24): GTF2IRD1, HIP1, HLA-DPA1, HLA-DPB1, HLA-DQA1, HLA-DQB1, HLA-DQB2, HLA-DQB3, HLA-DRA, HLA-DRB1, HLA-DRB5, ICAM3, IFIH1, IKBKE, IKZF1, IKZF2, IKZF3, IL10, IL12B, IL12RB2, IRAK1, IRF1, IRF5, IRF7
Column: rmdopen-11-3-s002.pdf-2-GTF2I

Genes (24): MUC21, MYNN, MYO16, NAB1, NCF1, NCF2, NEURL4, NMNAT2, NSF, OVOL1, PDHX, PHRF1, PHTF1, PLCL1, PRAG1, PSORS1C1, PTPN22, PTPRC, PXK, RAD51B, RASGRP1, RASGRP3, RGL1, RMI2
Column: rmdopen-11-3-s002.pdf-4-MSRA

Genes (24): RPL3, RSBN1, SCAMP5, SCGN, SLC15A4, SLC17A2, SLC17A3, SMG7, SPMIP7, SPPL3, SPRED2, SRGAP2, SSBP4, ST8SIA4, STAT1, STAT4, SYNGR1, TCF7, TERT, TIMMDC1, TM9SF2, TMEM39A, TNFAIP3, TNFSF4
Column: rmdopen-11-3-s002.pdf-5-RN7SKP62

Genes (12): TNPO3, TNXB, TSBP1, TYK2, UBE2L3, VDAC1, WDFY4, WNT3, XKR6, YDJC, ZFP57, ZNF76
Column: rmdopen-11-3-s002.pdf-6-TNIP1

Genes (14): CCNH, CENPV, COMT, DNAJC6, GADD45B, GSE1, HCN2, HLA-B, KCNAB2, LMNB2, MAP3K9, MICB, SALL1, TMEM161B
Column: rmdopen-11-3-s002.pdf-57-Gene

Paper: PMC12481292
